Paper: PMC12048009
Source: Rummagene, which extracts columns of genes from supplementary tables. Genes are given as human symbols even where the study used another organism, and not in the table's order.

Column: v1.xml-Table_1-Gene_cytogenetic_aberration
Genes (9): BLM CEBPA NF1 GATA2 CBL ETV6 RUNX1 DDX41 ANKRD26
